Paper: PMC12711750
Source: Rummagene, which extracts columns of genes from supplementary tables. Genes are given as human symbols even where the study used another organism, and not in the table's order.

Column: Table4.docx-1-Variable
Genes (11): CCL2, CCL3, CCL4, IL10, IL15, IL17A, IL1A, IL2, IL4, IL6, IL7
